Paper: PMC7072634
Gene lists read by software from the paper's tables and supplementary files (Rummagene). Names were converted to human gene symbols, whatever the organism studied; row order is not kept.

Column: cells-09-00399.nxml--Name
Caption: interact with MVH, which is localized in both IMC and piP-body, as summarized in **Table 1**  The components of mitochondria-associated germinal structures in murine testes are shownMVHMILIMIWITDRD1/MTR1TDRD6GASZMOV10L1TDRKH/TDRD2MITOPLDDDX25DAZL
Genes (6): ASZ1, MOV10L1, PIWIL1, DDX25, TDRD6, DAZL
